Gene lists read by software from the paper's tables and supplementary files (Rummagene). Names were converted to human gene symbols, whatever the organism studied; row order is not kept.

Genes (25): SLC39A4 SLC39A3 SLC39A6 SLC30A1 SLC39A8 SLC39A7 SLC39A11 SLC30A6 SLC39A14 MT1A SLC30A9 SLC30A10 SLC39A10 SLC39A1 SLC39A12 SLC39A5 SLC30A7 SLC30A8 SLC30A4 SLC30A3 SLC39A9 SLC39A2 SLC39A13 SLC30A5 SLC30A2
Column: 12011_2024_Article_4123.nxml-Table_1-Gene

Paper: PMC11502596
